Gene lists read by software from the paper's tables and supplementary files (Rummagene). Names were converted to human gene symbols, whatever the organism studied; row order is not kept.

Genes (13): AQP8, AQP7, MIP, AQP12A, AQP2, AQP4, AQP11, AQP9, AQP3, AQP1, AQP5, AQP6, AQP10
Column: main.nxml--AQP
Caption: There is no evidence yet to suggest that AQP0 is regulated by subcellular relocalization (**Table 1**)  Summary of the regulation of mammalian aquaporins. PKA – protein kinase A, PKC – protein kinase C, PKG – proten kinase G, ERK – extracellular signal-regulated kinase, MAPK – mitogen-activated protein kinase, PI3K – phosphatidylinositol 3-kinase, TRP – transient receptor potentialAQP0AQP1AQP2AQP3AQP4AQP5AQP6AQP7AQP8AQP9AQP10AQP11AQP12

Paper: PMC8825993
